Source: Rummagene, which extracts columns of genes from supplementary tables. Genes are given as human symbols even where the study used another organism, and not in the table's order.

Genes (12): CD209, CIITA, GC, HLA-DPA1, HLA-DPB1, IFNG, IL6, IL6R, MTHFR, TBXT, TEAD1, TNF
Column: ijms-25-08740.nxml-Table_2-Locus

Paper: PMC11354850
